Paper: PMC10829035
Source: Rummagene, which extracts columns of genes from supplementary tables. Genes are given as human symbols even where the study used another organism, and not in the table's order.

Column: SC-015-D3SC05820D-s001.pdf-1-S18
Genes (8): RPS19, RPS20, RPS21, RPS23, RPS24, RPS25, RPS26, RPS27
